Paper: PMC11770404
Source: Rummagene, which extracts columns of genes from supplementary tables. Genes are given as human symbols even where the study used another organism, and not in the table's order.

Column: EC-24-0456.nxml-Table_1-Gene
Genes (6): AIM2, CASP1, GAPDH, IL18, NLRP1, NLRP3
